Gene lists read by software from the paper's tables and supplementary files (Rummagene). Names were converted to human gene symbols, whatever the organism studied; row order is not kept.

Genes (8): BIN1, CKB, LDHB, LGMN, P2RY12, RGS10, S100A9, TPPP
Column: fimmu-08-00198.nxml--Proteome
Caption: the data generated by these high-throughput studies, the “microgliome” is starting to emerge (Table **3**)  Overview of the emerging mouse “microgliome” profileBIN1CKBLDHBLGMNP2RY12RGS10S100-A9TPPPHickman et al. (14); Butovsky et al. (15)

Paper: PMC5332364
